Source: Rummagene, which extracts columns of genes from supplementary tables. Genes are given as human symbols even where the study used another organism, and not in the table's order.

Genes (11): BBS9, C2, C3, C4A, C5, C6, C7, NUCLEOLIN, PLAC8, POLR3H, TBL1XR1
Column: DataSheet1.docx-4-Table_4_Bond_Lengths_for_N53_HCl_1

Genes (11): BBS9, C12orf57, C2, C3, C4A, C5, C6, C9, NUCLEOLIN, POLR3H, TBL1XR1
Column: DataSheet1.docx-5-Table_5_Bond_Angles_for_N53_HCl

Genes (9): C3, C4A, C6, C7, C9, NUCLEOLIN, PLAC8, SUPT20H, TBL1XR1
Column: DataSheet1.docx-5-Table_5_Bond_Angles_for_N53_HCl_2

Genes (10): BBS9, C2, C3, C4A, C5, C9, NUCLEOLIN, PLAC8, SUPT20H, TBL1XR1
Column: DataSheet1.docx-6-Table_6_Torsion_Angles_for_N53_HCl_1

Paper: PMC11570809
